Paper: PMC12062966
Gene lists read by software from the paper's tables and supplementary files (Rummagene). Names were converted to human gene symbols, whatever the organism studied; row order is not kept.

Column: msaf094.nxml-Table_2-Genes
Genes (11): BNC2, SERINC2, MTOR, RBMS3, MCM6, OCA2, NKAIN2, KLHL24, MGAT1, LCT, LAMC2

Column: msaf094.nxml-Table_3-Genes
Genes (11): APOL1, RBMS3, FOXP2, SYT1, HLA-DRB5, HLA-DRB1, MTOR, HEMGN, GRIK5, NNT, ROBO2

Column: msaf094_supplementary_data.pdf-0-Gene
Genes (9): MOXD1, FHIT, LAMC2, MTOR, SLC22A23, CRIP1, SMURF2, RBFOX2, SDK1

Column: msaf094_supplementary_data.pdf-1-Gene
Genes (9): NDUFB8, CATSPERG, SEC31B, ROBO2, ITGAE, NANS, TUBE1, HIF1AN, LRRFIP1
